Gene lists read by software from the paper's tables and supplementary files (Rummagene). Names were converted to human gene symbols, whatever the organism studied; row order is not kept.

Genes (9): TRPV3, TRPV6, TRPV2, TRPV4, ITPR3, ITPR2, TRPV1, ITPR1, TRPV5
Column: hyp-82-057-s004.docx-0-Gene; hyp-82-057-s004.docx-1-Gene

Paper: PMC11654454
